Source: Rummagene, which extracts columns of genes from supplementary tables. Genes are given as human symbols even where the study used another organism, and not in the table's order.

Genes (6): CHEK2, HNMT, MKNK1, PLA2G1B, PLK1, TNF
Column: pone.0071776.s003.xlsx-Sheet1-Unnamed_3
Caption: cancer cell lines. The chemical inhibitors and the genes they target are listed in **Table S1**  Chemical inhibitors. A list of the 90 chemical inhibitors and the genes they target.(XLSX)  Click here for additional data file

Genes (7): CASP1, CYP19A1, DAG1, EP300, PRRT2, SPHK1, STAT3
Column: pone.0071776.s003.xlsx-Sheet1-Unnamed_5

Paper: PMC3743747
